Paper: PMC11380050
Source: Rummagene, which extracts columns of genes from supplementary tables. Genes are given as human symbols even where the study used another organism, and not in the table's order.

Column: MCO2-5-e709.nxml-TABLE_1-Related_genes_or_pathway
Genes (5): BLID E2F1 FOXP4 KLF9 STAT3
